Paper: PMC12289921 (part 10 of 13)
Source: Rummagene, which extracts columns of genes from supplementary tables. Genes are given as human symbols even where the study used another organism, and not in the table's order.

Column: 41467_2025_62099_MOESM5_ESM.xlsx-FPFT-2216-Gene_Symbol
Genes (1333): GLUD1 HNRNPA0 SRSF7 AP2A1 DDX46 PLOD1 MAP4 NMT1 RPL28 NOL6 ASCC2 POLR3E NDUFAF4 DNAJC10 NUP62 DNM2 MRTO4 CIRBP EIF2B2 CHERP MAD2L1 RAB7A RPL15 PSMD5 GLS ABCE1 DNAJA2 EIF3H HARS2 TRIM21 LUC7L3 SNRPD2 EIF3I MRPL14 DHX15 DYNLL2 DPYSL2 TARS1 CKMT1A SNRNP70 DDX6 MCTS1 YARS2 MYCBP RPS15A NCKAP1 PSME1 HNRNPA2B1 NUCLEOLIN SEPTIN11 SRSF6 STRBP RBM4 GSTP1 MRPS27 FASN IKZF4 PSAP ATP5PO ITIH3 SRRT ATXN2 RPL24 NSA2 RPL30 DERA POLR3A NUP35 RBM15 MRPS12 EDC3 RAD50 SRP9 APEX1 STEEP1 DDX17 RBFOX2 CLPX WDR5 AGO2 KPNA2 FECH EBNA1BP2 IK FRG1 DLST PDIA3 CDC27 PSMA5 EIF3K MYEF2 NUP155 PNPT1 SEPTIN8 MCM6 AFG2A H1-0 CFL1 SSRP1 KLHL13 CHTOP HDLBP POP1 MDH2 CLTA PPP1CC ALDOA EIF2S3 RPS27 EDF1 UCHL1 QARS1 WDR77 SEC13 BAG2 PAXBP1 DCLK1 POLR1A NUMA1 KPNA6 PHGDH SACK1G LRRFIP2 PPIB NDUFS5 RAN LIG4 GART ZNF22 WDR11 SACK1D SDHB ELAVL2 CWF19L1 HDAC6 FLII POLR2C RPL7 POP4 NARS1 AP1B1 DDX49 GRN NOP53 MCM4 NHP2 CSTF3 AP2B1 FARSB FKBP5 GSS NOP2 NDUFA9 BRAP INTS13 PNO1 IRAK1 ERGIC1 PRPF38B PRPF3 NTPCR EIF4G2 DBH ACIN1 WAPL RPL5 NHEJ1 MANF PSMC6 ACTR10 SERBP1 DDX3X RPL14 MTREX EIF2AK2 PRDX4 ACAD9 SNX27 DCXR PARK7 CCNK GTF2F1 MATR3 TUBA1A LARP4 RPS11 MAP7D1 CSTF2T PABPC4 TRIM28 PPAT RRP9 DHX35 RPL34 TPX2 RFC5 C11orf98 MRE11 NUP214 ADAR PSPC1 PDS5A GTF2I UBR2 SCLY RPL31 UMPS DARS1 GIT1 RFC2 EHMT1 RFC4 PFDN6 ZFP91 PSMD4 SPTBN1 SLC25A5 HSPH1 EIF3L POTEJ RPP30 MTHFD2 MRPL16 MAP1B AIMP2 HNRNPCL3 CHAF1B PIN4 GTF3C5 U2AF2 SNRNP200 HSP90AB1 WDR7 NDUFA5 MTHFD1L PDLIM5 GATAD2A PPIE INA RPS8 HNRNPA1L2 SF3B3 EED TRAP1 COPE DSP PELO NDUFA6 SPTAN1 LRCH2 CSTF2 USP7 ATXN2L VPS50 TCOF1 AIMP1 PCMT1 FUS ILF3 RPL9 DHX9 RPLP2 SNRNP40 RPL38 EIF2B5 MADD DCTN2 GCN1 RPS5 DDX21 PRAME PLD3 DDX28 PRDX3 ACTR2 CTNNBL1 PHC2 C1orf35 TACC2 KAT8 LONP2 NLE1 EIF3E FBXW5 LLPH RPL35 ATP6V1A PHB1 MACROH2A2 TSSC4 COPB1 GNL3 RFC3 CDYL SNRPB CSTA TLE3 RBM10 EIF2A HTATSF1 CNDP2 TIMM13 COPZ1 DDX19B CFAP20 RUVBL2 ELOC ALDH16A1 RPS13 NUP153 LRPPRC NOP10 SRSF5 EAPP SMARCD2 RAB11A WDR48 RPL36 NOP16 FARSA SNU13 PFKM VCP RPS15 FUBP1 ATIC VPS51 GIT2 RPL17 PGAM1 HNRNPDL DDX50 MDK DYNC1LI1 KLC1 EXOSC3 AIFM1 CTPS1 YBX1 HSPA9 HNRNPD TFIP11 RNF2 RBM39 INPP5E SLAIN2 ASL POLR2A XRCC6 RPS29 EIF2B1 YWHAZ POLDIP3 TUBA3C MCM3 CSNK2A2 ZMYM2 FBXO10 NAGLU SARNP PCMTD2 UBTF EIF3A LEO1 TAF4 CRKL CDC5L MAP7D2 TOMM34 EWSR1 SLC25A4 ARHGDIA RUVBL1 RBM22 SRSF1 PPP2CB AARSD1 HNRNPR CRYBG3 VAT1 NOSIP UBR1 SUPT16H SMC2 RPS27L CCT5 PPT1 POLR2E XRCC5 MRPS25 VWA8 IPO5 PFKP TUBA4A SAP18 MACROH2A1 MTA1 MRPS7 KIF5B SMG9 HMGN5 RBM14 DNAJB1 MCM2 PPHLN1 TXLNA MRPS15 OXSM RPL37A TCF12 HSP90B1 THOC7 POLR1B GTF2F2 SF3B2 ACTN4 PCBP2 EIF2S1 PSMD12 TOP1 HSPA1A CCDC59 FH NUDC PSMD2 SYNCRIP AAR2 SRFBP1 RACK1 KPNB1 TFAP2B MCM5 MAOA PPIL2 GLUD2 PSMC3 TLE5 AP3B1 CPSF1 SLC25A12 RPSA LRRC59 PDHB CDC23 MAP4K5 RAB3GAP2 ELAVL1 FXR1 HP1BP3 PRKDC RO60 PSMD14 HNRNPUL2 ZNF768 HSPA6 YWHAE ZBTB16 CSNK1E GLYR1 COG4 SUGP1 RPS17 COX4I1 CHCHD3 FABP5 HSPA8 HABP4 KIF22 NPM1 RPS16 ZNF687 RCN2 TUBB PRMT1 ZNF512 CHD4 G3BP1 GLO1 DHX40 IDH2 BASP1 CBX3 LMNB2 SNRPA1 RAB28 CNOT7 MAPRE1 API5 PRRC2A PPP4C HADHB ATP5F1C DNAJC3 PRPF6 MRPL43 EPRS1 SUB1 CAPRIN1 RCN1 TUBG1 DYNC1H1 NSF SF1 PRRC2C TUBB2A SMARCD1 STMN1 EIF6 MTA3 HNRNPA1 STAG1 CTNNA1 SAPCD2 CLPB TRUB2 RBM8A RPL35A DDX1 RPL6 GSPT1 EIF4E2 DNAJA3 RBM7 ELAVL3 GPATCH4 ATP5F1B RBBP7 PRDX2 LANCL1 ZRANB2 DCAF7 VIM GFM1 HSPA2 SRP19 ZW10 MYL6B ARHGEF7 ZWILCH GPHN RPS20 HIP1 PPP1CA RPS19 HDAC2 WDR59 ETF1 VARS1 H3-7 RPL27 FIZ1 MRPL11 PDK1 SNX24 CDKN2AIP RANGAP1 VRK1 MRPS31 NUP188 SEPTIN5 KLC2 LIG3 USP14 SNRPD1 GGH CPSF7 HK2 HSPB1 PNP INSM2 CCDC124 RAVER1 MARCKS DNAJB6 RPL18A THRAP3 DDA1 ZNF207 PHB2 TPD52L2 RCC1 FSD1 EXOSC7 HSD17B4 CWC27 SHMT1 ETFA NUP93 PTPMT1 ACTR3 MYH10 NUP88 RSRC1 CSNK1A1L ZBED3 POLR3F TTC5 RCOR2 H2AZ2 RBMX HSPD1 DDX39B YTHDF1 ENAH MKI67 RPS3 CCDC86 PRPS1 DNAJC8 CNOT9 MCRIP1 NONO DCX TCAF1 SLC25A13 TSEN2 MAP2 PSMD10 HSPA1L PSMC1 PSMA4 EMG1 PSME2 ASCC1 PFKL PHF5A RBM17 SRSF3 SEPTIN9 UGGT2 ARF4 EEF1B2 POLR1G STIP1 TUBB6 CMSS1 CKB POTEE GTF2B EXOSC4 HNRNPL RMDN1 PPIG SRSF4 CWC15 BCHE PABPC1 NUP98 SLC4A1AP TCEA3 TRIP13 MAB21L1 ACADVL SCML2 NCBP1 ACTR1A SART1 NBR1 IWS1 PRPF19 FHL3 PSMD11 KARS1 PSMD8 RCL1 RPS23 PRMT5 HSPA5 PDE6D DENND1A SLC25A3 PARP1 PPM1G RRP1B PSMA7 BCLAF1 CORO1C MRRF UBE2NL DHX30 LDHB CSTF1 U2AF1 CDK1 SMARCC2 SELENOH CRBN DDX47 PWP1 LDHA ELOB HTRA2 SRP68 RPS3A AP2M1 INTS14 AP3M1 CUL2 RTL1 MRPL19 ARHGEF6 PFDN2 SCYL1 CBX8 EIF4E DNM1L CNOT2 ANAPC4 RPL3 HNRNPAB PRPSAP1 RTRAF RPP38 NAP1L4 DDX5 SMG8 WIZ RPN1 YWHAQ TRMT6 PPP2R1A MYL6 CNN3 MYBBP1A DEK EIF1B IFIT5 WDR43 SLIRP WAC PSMC5 MYL12A CCDC134 RPS19BP1 SFPQ SSR4 COPA RPL11 FNBP1L SERPINH1 MRPS14 GAPDH PPIL4 MYO1B PRSS3 MYH9 ACTG1 DNAJB4 EIF4G1 SMC3 FEN1 HSPBP1 AKIRIN2 NEDD1 MRPS35 DECR2 HMGB2 CAD HDAC10 RNPS1 GATA3 FAU HNRNPUL1 TFAM VPS26B IARS1 TSLIG3A ACADM MED27 SUCLG1 RBM34 PGK1 PAFAH1B3 LMNA POLR1C PSMB3 SNRPD3 PRPF8 ANAPC7 CYFIP1 MED20 AP2A2 RPS6 RPS28 PSMB7 DHX38 HDGF PRDX6 DNAJA1 YTHDF2 SMCHD1 PSMA2 CSE1L ATP5F1A HSP90AA1 PSMD1 ACO2 ACACA CALM2 KNOP1 YWHAH ARRB2 IGF2BP3 FAM162A ZBTB44 PLBD2 DARS2 WTAP SMARCE1 SNRPB2 RBM25 WBP11 PPOX SF3B1 USP39 THOC6 RARS1 ACOT7 HBS1L METAP1 TTLL12 WDR74 PPA2 SSBP1 MRPL3 HCFC1 CSDE1 EIF3CL TUBB1 YWHAG DAP3 DCTN6 ADRM1 FCF1 EEF1E1 SRRM2 RAE1 RPL26 PSMB2 PATZ1 BCAS2 RRS1 EEF1G FBXO21 RPS14 MRPS28 SKP1 GSK3B SEPTIN7 ERH CENPV RBMXL2 PDIA6 HADHA PSMD13 GAR1 HPRT1 PSMD3 PLG TBC1D5 PSMB6 ILF2 PDE4C CALU ZNF692 ZNF644 LCP1 RBM28 RPL32 RPL7A DCTN1 POLR1F IMPDH2 CHAMP1 PSMG2 CKAP5 HNRNPK DNAJC9 H4C1 STRAP C3 DYNC1I2 MTHFD1 EFTUD2 MRPS18B NCOA5 MYH14 PFN1 ATP1A1 SFN TRIM29 NDUFS2 RBBP4 GLUL MFAP1 TXNL1 EXOSC1 RPL4 FOCAD TFAP2A CDC73 CAPZA1 CD2BP2 POLR1E TCP1 DIMT1 DSG1 WDR83 DTWD1 CS MRPL9 DRG1 UBAP2L RPS2 SNRPG HNRNPH1 KIF5C SKIC2 OLA1 NUP50 TLE4 PYM1 SNW1 GANAB PPA1 FKBP3 GFPT1 ZC3HAV1 POLR3D PSMA1 KDM1A EXOSC2 CDK7 CAAP1 TRIR RPL19 DNAJC7 VPS35 MSI2 RPS25 MTPAP GATAD2B ZMYND8 CMBL TIMM50 SERF2 NOL11 CNOT1 FUBP3 MSN DERPC PSMA3 EIF4B SETSIP PLRG1 TUFM NIPSNAP1 MSH6 SEH1L ABCF2 NOLC1 PSME4 H2BC4 MCMBP COPG1 EIF3D MRPL12 COXFA4 SF3A3 POLR3B GNAS PSIP1 GALC MLF2 PCNP LRRFIP1 EIF2B4 PLEKHA1 AURKB PLOD3 PDIA4 H1-5 UQCRC2 FDFT1 IPO9 RPL23A CHCHD2 RP9 SND1 DKC1 SARS1 ALDH3A2 HNRNPF GNB2 IKZF2 SNRPE TRMT112 SNRPA SEPTIN2 TCERG1 DDB1 XRN2 NME1 POLR2B RAF1 CHLSN CALD1 PAXX ASCC3 WDR82 COPG2 MTFR1L SEPTIN6 CEBPZ ESYT2 PGAM5 GZF1 ARPC4 H1-10 ALDH7A1 SMU1 RPL10 EIF3M ANAPC1 POLR3C RPF2 RRP7A PSMD7 GADD45GIP1 EIF5A SYN1 ALDH1B1 UTP18 SAP30BP ERAL1 RAD21 NAP1L1 EHMT2 NDUFS3 CCT7 LMNB1 ALKBH5 CAPZB THOC3 PRPSAP2 CNP LARS1 CNOT10 AHCY SMARCC1 RSU1 SRP72 CCT8 REPIN1 NDUFA8 MAGED2 POLR2H EIF2S2 RPL36A FLNC IGBP1 SSB PTBP1 CTNND1 ZCCHC17 RAB3GAP1 TXNRD1 SALL4 FKBP4 DCTN4 PPP6C TBL1XR1 NDUFAF2 EIF3F RTCB PEBP1 SRP14 ZNF146 PAICS SRSF9 POLDIP2 EZR PCNA SMARCB1 STAU1 PAF1 NOMO1 TARDBP HRNR NXF1 PAM16 PCBP1 SET EXOC1 SMC4 PSMB1 GRWD1 EIF2B3 MORF4L2 STAG2 PRPH COLGALT1 MRPS16 CAND1 ATP6V1B2 CYCS TCP11L1 RBMXL1 RCC2 C1QBP SAP30 NAA50 DDX23 ARPC2 MRPS23 SRPK1 SPAST EEF2 MARS1 HNRNPC DOCK7 PSMB5 NT5DC2 COPB2 NDUFS1 RPS4Y2 SAMHD1 FLNA PYCR2 RPL18 GPI ACLY SF3A1 CPNE9 PRPF4 SLC25A6 GAP43 PSMB4 PAAF1 PSMA6 CRIPT CKAP2 CAP1 PSMD6 PUF60 ENY2 ECD RPL27A HMMR GOT2 RPL13 HSPA4 REXO4 ZBTB39 RSL1D1 EIF4A3 DECR1 RPS9 TUBGCP2 SMC1A RPS12 ACP1 MTA2 PDHA1 ABHD10 TRA2B SF3A2 RALY UPF1 SF3B6 ACAT1 CACYBP FYTTD1 CSNK1A1 H2AX PRPS2 PKM BUD31 MRPS10 GTF3C4 RPS26 DIABLO THOC5 EEF1A2 SRP54 AVEN ALYREF CCT6A ALKBH2 EEF1D LIMA1 RPS7 NBN TMPO SASS6 TBL3 FMC1 CSNK2A3 CSNK2B UTP4 NOP56 CLTC UCHL5 TUBB4A NUDT21 EIF3G MRPS9 NCBP2AS2 FBLL1 MORF4L1 ALDH18A1 RPS10 ACTL6A PSMC2 RPL12 HDAC1 HSD17B10 BAIAP2 RPL7L1 DDX41 EIF3B PDS5B RPL23 TPM1 CCT2 ME2 KHDRBS1 TPP2 ISYNA1 CSNK1D DDX39A GPS1 RPL21 HNRNPU CTSB HNRNPM VPS16 UTP15 VPS29 TFB2M THOC1 BUB3 SKIC8 PBDC1 ADNP EML4 H1-3 NSRP1 MED15 PPP1CB MCM7 SKIC3 HNRNPA3 JUP SMARCA5 MARK2 NASP NELFB RPL10A RPS18 ARGLU1 TRIP4 CPNE8 UBE3A PYCR1 SHMT2 CCT3 MIOS RPL22 PSME3 U2SURP MBD3 PDLIM7 CALR CTR9 IGF2BP1 TUBB3 NDUFAF3 XRCC4 PSMC4 RPS4X TSLIG3B MIS18A VASP EXOC4 DPYSL5 ATP5PD KDM4C NOP58 AFDN P4HB ASS1 HNRNPH3 ZNF219 CLTCL1 G3BP2 TUBA1C RPL8 DIS3 SART3 ABCF1 MRPL37 HSPA4L GNE TPI1 MDN1 TRMT10C PA2G4 EIF3J VPS26A PPIH RPS24 RBM45 ENO1 RPLP0 EXOSC10 ZNF672 PAK1IP1 YARS1 HIC2 RDX FHL2 GAPVD1 BANF1 CCT4 SEPTIN3 ARCN1 EIF4A1 FBL KHSRP CAPZA2 NCDN PNN

Column: 41467_2025_62099_MOESM5_ESM.xlsx-MI-2-80-Gene_Symbol
Genes (1225): SEC13 RSL1D1 ACADM PRPF38B C1QBP EIF3F TRUB2 POLR3C RPL7L1 POLR1F KHSRP NSA2 PABPC4 RPL30 COX4I1 PRAME TRIP4 FUBP1 IGF2BP3 H1-0 SFPQ CORO1C NBN REXO4 SRRM2 MBD3 MSH6 ZWILCH SLC25A13 RPL18A ACTG1 PRPF4 HNRNPU WIZ TLE3 FSD1 MED15 GFM1 SDHB FAU MLF2 FASN BCHE RBMXL2 EPRS1 TRAP1 HSPA8 C3 FRG1 SNRPG HDAC1 YWHAQ RFC3 SMARCC1 DERPC EIF2S1 DSG1 TBL3 ACOT7 PRPF6 DCAF7 THOC1 FH MRPL14 MAP7D2 AP2A1 EIF1B CPSF1 CSTF1 TSEN2 GTF3C5 UMPS HNRNPUL2 PAK1IP1 GTF2B PDE4C GALC SEH1L PLRG1 RPS13 RPL5 ARHGEF7 DNAJB6 TAF4 TXLNA EIF3B TMPO EIF2B1 PSMC1 XRCC5 MAP7D1 NIPSNAP1 ATP5PD VAT1 MRPL19 NUP93 ELOC SEPTIN11 KPNA6 HNRNPD THOC6 KIF22 FBLL1 EIF3K DCTN6 ETFA SLC25A6 RBM34 H1-10 SNW1 CCT7 POLDIP2 UTP18 CDKN2AIP RPL24 EIF2S3 LRCH2 NOP58 TRMT6 POLR2E COG4 COPG2 MYL6B EIF4G1 HCFC1 RPL15 NOP56 MRPL3 PAICS NUP98 EIF4E HDAC10 COPG1 HNRNPUL1 RPS20 HNRNPDL CCDC124 ISYNA1 DHX38 LRRFIP1 FARSB H2AX EIF4A3 PKM RPS9 RPP38 RAD50 SSR4 POLR2A NASP UTP4 GPHN HABP4 MRPS28 RCN1 RFC2 VPS50 WAC PCNP KLC2 RCC2 NDUFA5 TCERG1 CNOT9 RPLP2 AP3M1 QARS1 SRSF7 PNPT1 DLST ALDH7A1 NOL11 FHL3 PPIG CCDC59 GATAD2A REPIN1 NTPCR GTF2F2 RBFOX2 HSPA4L SLC25A5 RBM22 NUCLEOLIN TPX2 RAE1 ANAPC7 ARCN1 DRG1 DOCK7 STRAP PNP ZMYND8 ACAT1 SF3A2 GLYR1 PYCR2 PCMTD2 RPS11 MRPS7 DARS1 SEPTIN7 MRPS12 ANAPC1 POLR1C EIF3M MRPL11 ARHGDIA COPE CAND1 LDHA MYEF2 MCM5 SARS1 ABCE1 TMA7 PSMB7 MTA2 SYN1 PPP1CC RPL35 VASP ESYT2 MORF4L1 ECD VPS26A CHCHD2 CNN3 CHAMP1 PDHA1 PAM16 RPL10 RPL19 PA2G4 RPS10 SMG8 MAP2 MYO1B SSRP1 FMC1 DHX35 BCAS2 RPL22 IPO9 DSP PHGDH TUBA4A GATAD2B SNRPE MCRIP1 KAT8 SKIC2 MRPS25 SRPK1 SLC25A12 RBM15 DDX1 NUP50 SNX27 DIMT1 MRPL37 RPL32 EIF3D CCT3 ALB TLE5 TCF12 EML4 EIF2AK2 DHX30 DENND1A CDC27 HSP90AA1 PSMA5 MRE11 POLR2B SMARCE1 TUBB4A TRIP13 DDX46 AP3B1 IDH2 RPL18 DECR1 ABCF2 GLUL ACLY NOP2 HSP90AB1 ALKBH5 SLC25A3 ZNF146 RPL36A CACYBP SEPTIN2 CSNK1D RBMXL1 CALM2 RBM28 U2AF2 DDX6 SNRPD2 SUGP1 API5 AIMP2 MATR3 PELO LMNB2 EWSR1 POTEJ MYBBP1A SNRPD1 TFB2M PPIL4 KNOP1 TARS1 PSMD4 UPF1 FHL2 WAPL ARPC2 SETSIP PSMC3 PNN CALR GIT2 VPS29 RPL10A PRDX3 GRWD1 FUS COPB1 AFDN NDUFA6 BUD31 CCT5 GPI SAPCD2 RAF1 TCOF1 NEDD1 PAXX CMSS1 DAP3 TPD52L2 CTNNBL1 RPS8 RUVBL2 RPL4 EIF2A DDX50 MCTS1 STAG1 WDR11 GIT1 NOLC1 HNRNPA3 NOP16 SLC25A4 BCLAF1 CBX3 POP4 PSIP1 ZCCHC17 SNRPB EIF3J PSMG2 DDX21 PRRC2C RDX AP2A2 RPL7A GSK3B IARS1 NCBP1 XRCC4 WDR5 MRPL16 SRP14 MRPS9 LMNA NT5DC2 PSME1 KPRP RCN2 UTP15 FNBP1L RPS2 WDR43 RPS15 CDC5L POLR3B PSMD3 PRPF3 NPM1 SEPTIN3 RPF2 PSMD11 YWHAE CBX8 BUB3 GPS1 TOP1 EZR RBM17 HSD17B4 SPAST DDX41 HSPBP1 PCBP1 IGF2BP1 ALYREF RPS24 SF3B6 EIF6 RAB3GAP2 GANAB MRPL12 RPL38 FXR1 NAP1L1 HDAC2 RPL17 POLR2H DNAJC3 PARK7 CNOT1 SRSF3 NDUFS3 PGK1 ALDH16A1 JUP H2BC4 SMARCA5 PRPSAP1 POLR1A HSPH1 FUBP3 PIN4 RFC4 EED VPS16 CHERP CNOT10 H1-3 HPRT1 GTF2F1 UCHL5 DIS3 PATZ1 GART TCP11L1 LARS1 SMC2 ASCC2 CLTA RPL36 MCM4 H3-7 RPS27L ARGLU1 DDX23 ASCC1 YTHDF2 RPS7 CEBPZ NUP62 SND1 DHX9 ITIH3 DNAJC10 HSPD1 PPP2R1A PUF60 GPATCH4 ENO1 CDK1 NONO SEPTIN9 NDUFAF3 ACTR1A TSLIG3A CWC15 SRSF5 CTNNA1 ACIN1 PDIA3 SAP18 CTNND1 PSPC1 UBR2 INSM2 ZNF692 ACTL6A PDHB SRSF9 GFPT1 CCDC134 TRIM29 HDAC6 TARDBP MSN KIF5B CSTF2T MAD2L1 TSLIG3B WDR48 CAPZA1 LIG3 MCM3 PGAM5 RPL3 DPYSL2 CLPX DNAJA3 SLIRP SART1 ILF2 RPL27A SNU13 MAB21L1 RCC1 EDC3 RPL6 PHB2 RAVER1 NDUFA9 UBR1 PNO1 RPL31 LMNB1 USP14 PSMA2 PYM1 EXOSC2 ASCC3 PDS5B HDGF PSMD13 MRPL43 NAP1L4 SRSF6 MRPL9 BRAP DPYSL5 FBXO21 YWHAZ DDX5 PPP6C SRP54 KARS1 NMT1 HADHA NLE1 PFDN2 PSMD8 LUC7L3 PAF1 DNAJC8 AARSD1 SAMHD1 NDUFS5 EEF1B2 PSMA6 PAAF1 RBM8A PPIL2 RPL23 ZNF512 RPL28 POLR3A WBP11 PSMA7 ELOB ELAVL2 HNRNPA1 LDHB SPTBN1 SLAIN2 DDX47 PRDX6 DHX15 PSMD10 EIF2B5 SRSF4 SNRNP40 RPL11 TTC5 KPNB1 RBM39 KDM4C EEF1E1 MTHFD1 VCP RPL21 AP1B1 AFG2A YBX1 LCP1 AP2B1 DNAJB1 GADD45GIP1 IPO5 PRPSAP2 DCLK1 NUP214 ACO2 CTPS1 PRPS2 CD2BP2 MRPS35 NCOA5 NOP10 TBK1 ATXN2L MARS1 SERPINH1 SRSF1 SRP68 HIP1 EXOSC3 SNRPA1 ADNP MRRF EXOC4 HADHB RPN1 MTHFD2 SNRPD3 ATP6V1A DNM2 SRRT INTS14 SF3B2 PDK1 CFL1 HSPA9 ERGIC1 G3BP2 RPS4Y2 RPL26 IMPDH2 EIF3CL INTS13 ERAL1 CHTOP ZRANB2 MTREX PRPS1 ASS1 RPL23A COLGALT1 HNRNPR PSMD6 MRTO4 UQCRC2 GNAS ADAR PSMB4 CNOT2 SFN BASP1 PSMB5 AIMP1 DCTN4 HSPA4 RBM7 FEN1 PFKP MTHFD1L EIF2B4 CCT2 EEF1A2 EIF3G EFTUD2 NHEJ1 DYNC1LI1 GNL3 ERH MAP4 PSMC2 COXFA4 DKC1 SMCHD1 SYNCRIP LRRFIP2 DDX28 PDAP1 SSBP1 RCL1 IWS1 ALDH1B1 RAB11A RTL1 SF1 SMC4 ATP5F1C PRDX2 HTRA2 DDA1 DDB1 PRPH ALKBH2 EDF1 DDX49 PPOX INA CPSF7 EXOSC7 NAA50 BAG2 ETF1 XRCC6 ABHD10 PPT1 ZNF687 HNRNPA2B1 IGBP1 RPL7 SMARCD2 NUP153 P4HB CNP PTPMT1 HNRNPM PSME2 GTF3C4 POP1 PSMD12 RPL34 ENY2 U2AF1 NUP155 RAN RPS29 TCEA3 HSPB1 OXSM ZC3HAV1 CCT6A MRPS15 PFN1 PRRC2A AVEN PPM1G HNRNPCL3 HSP90B1 EMG1 VPS26B RPS23 CAPRIN1 RBM10 EIF3I CSDE1 HMGB2 DDX39B CAAP1 EIF3L RFC5 PDIA6 CAP1 ZNF219 FECH TCP1 NDUFA8 ALDH18A1 DEK CSNK2A3 RPS12 GSTP1 NARS1 WDR83 TUFM TRMT10C DYNC1I2 PHC2 NOL6 ACTR3 RNF2 SNRPA FLNA SUB1 MRPS27 FBL VPS35 ACTR10 PSMC4 THOC7 SSB PDS5A TXNL1 MRPS23 PSME3 ASL RPS6 DNAJA1 PTBP1 NUP188 RPS18 MANF ARRB2 H2AZ2 RRS1 CRBN BANF1 DHX40 DNM1L SF3A1 WDR77 HSPA5 HNRNPF SKP1 ACTR2 CPNE9 RPS19BP1 FLNC UBTF VPS51 TUBA3C PPA1 CNDP2 GAP43 CNOT7 HNRNPC RPS17 TUBB1 ACADVL CLPB IK RBM4 SERBP1 EIF2S2 RRP9 STMN1 HNRNPL RPL9 NSF TSSC4 EXOSC10 KDM1A MYL6 DCX PRMT5 GLUD2 U2SURP MCM6 FKBP4 MAP1B NCBP2AS2 NELFB CRIPT CAD USP39 RPS26 SUCLG1 RPS15A SMG9 ENAH PHF5A KPNA2 BAIAP2 PSME4 RUVBL1 PPA2 ARPC4 NAGLU KHDRBS1 HP1BP3 ADRM1 TUBG1 TUBB GCN1 RP9 UCHL1 FLII CIRBP XRN2 EEF1G POLDIP3 SRFBP1 RPS3A GNE RO60 CSNK2A2 GAR1 YWHAG SMC1A MCM2 DNAJA2 CWF19L1 HSD17B10 HNRNPH3 ATP6V1B2 DCTN2 HSPA6 RTCB ME2 PFKM EIF2B2 RPL8 SF3B3 PLBD2 AGO2 CHCHD3 MARCKS NUDT21 ANAPC4 HNRNPH1 LANCL1 POLR3E PSMD5 STRBP PRDX4 COPA KIF5C TUBA1C MDH2 RRP7A ZBED3 SMARCD1 GSS H4C1 TRA2B DCTN1 MAP4K5 PDLIM5 CAPZA2 EIF4B MORF4L2 METAP1 EIF3A RANGAP1 CCT4 PPP1CA ATP5PO ATIC DDX3X CSNK1A1 RNPS1 DDX39A PLG CKAP5 SRP19 PAXBP1 PABPC1 PPP1CB DDX19B POLR2C SNRNP200 ZW10 DCXR TUBGCP2 PDE6D PFKL MDK LRPPRC MRPS31 UBE3A COPZ1 RBBP7 PDLIM7 CFAP20 CLTC PSMB3 CALD1 ARF4 MCM7 TRIM21 RBMX PRKDC APEX1 ACAD9 CUL2 GLS RPL12 CSNK1E HNRNPAB RPS3 EEF1D AP2M1 ATP5F1B GGH PSMD2 CRKL MED20 HSPA1L NME1 GLO1 TUBA1A STAU1 NUMA1 MSI2 KLC1 MYH10 POLR3D CYCS RPS25 RBM14 HNRNPA1L2 RPSA ATP5F1A SKIC8 EIF4A1 PCNA RBBP4 GOT2 TUBB6 HSPA2 SNRPB2 TFAP2A SUPT16H NOSIP PRSS3 CDC23 VIM AURKB STAG2 SART3 NSRP1 RPS27 PPIB PARP1 SPTAN1 NHP2 RTRAF RBM25 VRK1 NBR1 CALU ELAVL3 MAPRE1 SMARCC2 CSTF3 VARS1 DARS2 MTA1 CHAF1B PRPF19 POLR1G FDFT1 EIF4E2 PEBP1 SF3A3 RPL35A WDR82 PCBP2 TUBB2A POTEE HRNR FARSA WDR7 MTA3 DNAJC9 CCDC86 RMDN1 MIOS EIF3H MKI67 CPNE8 EAPP AKIRIN2 RCOR2 G3BP1 PCMT1 SHMT2 RPP30 PSMD14 PSMC6 NDUFAF2 RALY RACK1 CRYBG3 NUP88 CCNK WTAP HTATSF1 EIF4G2 PRPF8 VWA8 TLE4 USP7 RPL27 SCML2 HMGN5 SEPTIN6 CSTA TUBB3 PGAM1 HK2 PSMA4 SLC4A1AP PDIA4 NUDC PYCR1 ACTN4 CSE1L YARS1 PSMB1 HNRNPA0 CENPV PSMB6 HNRNPK RPS28 UGGT2 WDR59 CAPZB EIF3E NCDN CCT8 SERF2 SEPTIN8 TIMM13 HSPA1A PPP4C SRP9 ZNF207 ILF3 CSNK2B GRN SKIC3 TFAM SALL4 RARS1 SMC3 ARHGEF6 GAPDH RAB3GAP1 MAGED2 PSMA3 ALDOA LARP4 RPLP0 PSMD7 CMBL LONP2 TBL1XR1 DBH DDX17 RAD21 GLUD1 FAM162A CDC73 RPL37A CHLSN RRP1B SARNP GTF2I HDLBP THOC3 TFIP11 AIFM1 ATP1A1 SMARCB1 PBDC1 AAR2 DYNC1H1 RPL13 STIP1 MYH9 SNRNP70 TIMM50 UBAP2L FBXW5 PLOD1 PSMC5 ZNF672 MIS18A NDUFS2 RPL14 PRMT1 PSMD1 NOP53 STEEP1 SEPTIN5 SF3B1 RSRC1 CKB SRP72 SMU1 COPB2 WDR74 SAP30BP YARS2 CLTCL1 TPI1 TRIM28 POLR1E FYTTD1 TBC1D5 TACC2 ACACA PSMA1 PPIH EIF2B3 MCMBP FCF1 MDN1 PLD3 TFAP2B NDUFAF4 MYCBP ELAVL1 H1-5 LRRC59 MYL12A PSMB2 RPS16 CTSB RPS19 FOCAD RPS5 PHB1 TOMM34 EEF2 CHD4 ABCF1 THRAP3 TPP2 PPAT RPS4X NOMO1 CKMT1A FKBP3 RPS14 MTPAP

Column: 41467_2025_62099_MOESM5_ESM.xlsx-CC-122-Gene_Symbol
Genes (1326): COPS2 ENY2 MYBBP1A ENAH LRRC59 RPL3 VAT1 SARNP EIF3B HNRNPAB MRPL37 COPE IDH2 MRRF EDF1 CSNK1A1L CKAP5 TUBG1 KAT8 NHP2 RPL38 EXOC1 RPS28 RPL21 TUBGCP2 MYO1B ROGDI XRN2 PAK1IP1 YTHDF2 BAIAP2 HABP4 PSMA1 DNAJB4 RBM4 HTATSF1 MRPS23 NCBP2AS2 CTNNA1 SART3 MRPS28 CHTOP NME1 HSP90B1 RARS2 RPS24 IGF2BP1 RPL26 CMSS1 PSMD2 VRK1 KDM4C CSTA GAR1 EED RBM22 JUP COX4I1 DTD2 SMG8 POP4 SKIC3 SMG9 ATP5F1C CALR SERF2 MRPL1 MDH2 C1QBP ZW10 ARHGDIA RPL23 RPS13 MAP7D2 ELOC TRUB2 NCKAP1 THOC5 SAP30BP RPF2 PSMC1 SRSF6 ADRM1 RBBP7 SLC25A4 SNRPA PSMB1 DHX35 MATR3 MCM6 UBTF DERA PSMB3 VPS29 HNRNPH1 PFDN6 FKBP3 STEEP1 PIH1D1 USP14 AFDN GLUD2 SF3A1 STMN1 YWHAQ SMARCB1 SNRNP200 CCAR2 SHMT1 ASS1 CWC15 RP9 IK RARS1 CNOT1 NDUFAF3 FUBP1 SNRPD3 RPL28 G3BP2 ASL GRWD1 DIS3 SLC25A5 EIF4B MRPL43 RANGAP1 GTPBP1 UBE3A HSPA1A CSNK2B MYH10 CCT7 THRAP3 PPP2R1A YBX1 PARP1 PLBD2 ARCN1 NUCLEOLIN GSK3B NAP1L1 SRP19 AIMP1 CAPRIN1 AHCY TPP2 RBM7 TUBB ACTL6A MACROH2A1 PEBP1 CKB MSI2 CDC73 SLC25A12 AFG2A SART1 HSPA8 SNX27 POLR1C LRRFIP2 ACLY RPL9 DNM2 DDA1 NUP93 SMC1A OPA1 HIRIP3 GPHN RPL4 RPS20 EDC3 EIF6 DDX23 CWC27 SCO2 PPP6C EIF2AK2 DPYSL5 SKIC8 PFKP DNAJB6 YARS2 HDGF DPYSL2 DNAJA1 PKM KLC1 NBR1 NHEJ1 HMGB2 CENPV HNRNPUL1 FHL3 AVEN TMEM33 RAF1 DHX38 LUC7L3 CAND1 SRP68 ASCC1 POLR3A XPO1 ACTR3 ELAVL2 FDFT1 PTBP1 TRIM28 GLO1 ALDH7A1 WDR43 MCM7 CNOT2 GPI CAAP1 EIF3E BCHE RAE1 TFAM AP2A1 PRPF3 PCNP RAD50 FKBP5 THOC1 CHCHD3 TFAP2A ASCC3 NSA2 LCP1 AP2B1 UMPS NEDD1 RBM10 SRPK1 AP3B1 PSME2 POTEJ AGO2 H3-7 CAPZA1 PSMB5 MRPL17 WDR24 SUPT16H DDX1 CSNK2A3 LRRFIP1 MRPL14 LMNA SLC25A6 GADD45GIP1 PA2G4 NELFB POLR2A SEPTIN6 TCERG1 PSMD11 PHB1 COLGALT1 MRPS15 IMPDH2 ATP5PD PRDX3 RUVBL2 RTCB MANF ACAT1 AP2A2 RBMXL2 GPATCH4 ATP1A1 TUBB4A PRPF38B EEF2 RFC4 PSME4 MIS18A ADAR DDX47 MCRIP1 PSMC5 EIF1B MRPS16 GTF2F2 PRMT1 LANCL1 DDX3X MARCKS TARS1 POLR1E RPS19BP1 ABCF2 ALDH16A1 WDR7 PPP1CC API5 PSMA6 RPS18 CSTF1 PDIA4 TSEN2 ZC2HC1A MADD ACTR2 CLTA FBXO21 HP1BP3 ELOB SF3B2 TLE3 CRBN MYEF2 CDC5L DERPC DYNC1LI1 U2SURP UTP15 IGBP1 H4C1 HSD17B10 KIF22 SEPTIN7 RBM8A COPS3 PSMD7 LMNB1 MSN SEPTIN8 ACTR10 PCMT1 SNRPB EIF3K PDS5A NUP50 PSMA7 ACTN4 POLR1B PPP4R3A SCML2 KDM1A EIF2B3 RPAP3 CCDC124 CPSF7 ENO1 SRP9 ATP5PO H1-0 MRPS18A SFPQ PFN1 H1-3 EBNA1BP2 CPSF1 RPL6 DDX19B CHERP LMNB2 SAP18 RPL32 MORF4L1 MRPS25 ECD INSM2 PUF60 ZNF512 ZNF692 POLR2B PRRC2A DDX50 YWHAZ RPS17 ALYREF PRPSAP2 UGGT2 ZMYND8 KIF5B HSPA1L TBC1D5 CD2BP2 HDLBP CNDP2 EEF1G RAB3GAP1 GRN TRMT10C PSMD6 TAF4 NOP10 EIF3A EXOSC10 CUL2 UPF1 PSMA2 LIMA1 CDK1 HPRT1 UTP4 MYL6B PSMA5 CCNK EIF3I ISYNA1 CLPX NAA50 EIF2B1 AIFM1 HSPA9 SRFBP1 NUP98 NDUFS2 DNM3 GATAD2B DIABLO RPS9 MRPL10 PPP1CB NPM1 DLST TLE4 TXLNA ALDH1B1 NAP1L4 LIG3 TXNRD1 ELAVL3 HNRNPH2 DCTN6 PDIA3 PHF5A NOP16 KARS1 RPL30 TCEA3 PSMB7 NOP56 PABPC1 DNMT1 NIPSNAP1 ADNP MAP7D1 FYTTD1 PRDX2 MCM3 PSMD8 SAMHD1 IWS1 VWA8 PTPMT1 DSP SARS1 RBM45 ANAPC7 POLDIP2 ERH HNRNPCL3 FH ESYT2 PPIB EXOSC1 RUVBL1 CNOT7 DHX15 AARSD1 EIF2B2 COPZ1 INTS14 CSNK1E ITIH3 INPP5E EEF1E1 TRIM29 FASN NDUFB10 CAPZA2 RCOR2 ATXN2 NTPCR TIMM50 EIF4G2 DCTN4 CCDC134 PCMTD1 SF3B1 ZNF219 KHSRP CKMT1A MTHFD1 RPL36A HIC2 SF1 SFN SYN1 TRIP4 RTRAF COPB2 SSBP1 MDN1 GTF2B PPIG RPS5 TPI1 RPL18A SUCLG1 PPP4C ZBTB39 PSMC2 CSNK2A2 NOP53 PRSS3 CTNND1 CWF19L1 RPLP2 MRPL16 ATP5F1B MAB21L1 GTF3C5 TFB2M PPIL4 KIF5C HNRNPR AKIRIN2 HSPB1 RRP9 RRP7A MAP4K5 WDR83 RPL31 EIF3J FHL2 WAPL DNAJC9 NMT1 WDR5 NUP62 SMARCE1 CCT5 MRPS31 FLNC EIF2B5 CNP PSMD1 DDB1 NUDT21 CDC26 INTS13 TUBB2A FSD1 SSB SMC3 G3BP1 ARHGEF7 TUBA3C PPA1 KIN CEBPZ TSSC4 CNN3 NUDC P4HB YWHAE NKIRAS2 RPS12 CAPZB MRPS7 CCNB1 NSF ERAL1 PDK1 RPL34 LONP2 SNRPE PSMC3 NOSIP HADHA RPL8 KPNA6 RPS27 USP39 PDHB THOC3 CDKN2AIP UBAP2L RCL1 ATP6V1A TBL1XR1 DENND1A GNAS SYNCRIP BCLAF1 PPOX MRPL12 PPM1G SNRPA1 IGF2BP3 PLG RAB3GAP2 PSMG1 FEN1 PBDC1 GNE DARS1 SSRP1 FLNA FBL ABCF1 DDX49 DNAJA2 GFPT1 TXLNG LARP4 CLTC STRAP HSPA4 POLR3B TUBA1C TOP1 MRPL11 HSPA6 SRSF4 CYCS FUBP3 SF3A2 EAPP DCX SLC25A13 CNOT10 NCBP1 VARS1 RTL1 NAGLU CFL1 NT5DC2 DDX5 HSP90AB1 CTSC MSH6 TUBA1A PDCD10 MRPS9 PRPF19 ILF3 TACC2 WDR48 PDE6D HTRA2 GANAB DDX17 RPL14 EEF1D POLR1F ZBED3 MAGED2 RPS11 TCP11L1 H2AZ2 CHLSN ZNF207 EIF4A1 ILF2 DCXR RFC3 HDAC6 TJP1 GLUD1 TUBA4A ARGLU1 APEX1 AIMP2 DYNC1H1 PRPF4 PRRC2C FAM162A SRSF1 OXSM PAXBP1 NLE1 RPL7A ARRB2 RPL3L EPRS1 PYCR2 DECR2 ME2 UQCRC2 PRAME NOP2 HNRNPF TRMT112 MBD3 HDAC10 XRCC6 UCHL1 EIF2S2 NOL6 EIF3CL NDUFS3 NDUFA6 RPL24 EFTUD2 NASP WDR77 GALC NUP214 DDX41 SALL4 EIF3F CDC27 WDR74 POLR3D SNRPD1 WDR59 NCOA5 ACADVL LLPH CCDC86 SMARCC1 SKIC2 CAP1 MYL12A HRNR RPS8 ALKBH5 UCHL5 RPS4X RPL11 RFC5 ELAVL1 RAB28 DYNC1I2 CRKL DDX28 GCN1 HNRNPC HSP90AA1 ACAD9 COXFA4 CORO1C ALDH18A1 BANF1 AURKB DKC1 C3 RPS3 POLR3F RAB11A HNRNPH3 U2AF2 POLDIP3 RDX PPHLN1 SMC4 PPAT CTSB H2AX WDR11 SEPTIN5 NOL11 STAG1 FBLL1 CHD4 DDX39B NUMB EEF1A2 RNPS1 GLUL RPL13 ATP5F1A BRAP NBN WAC TFAP2B GATAD2A IRAK1 BUB3 PAAF1 MRE11 EIF4A3 PELO SEH1L CHCHD2 ZWILCH GLS SETSIP PPIH GTF2F1 RPL7 TPD52L2 NDUFAF2 RPL12 CLPB TRMT6 HADHB PSMG2 SSR4 POLR3E ACTG1 EIF4E2 CNOT9 SNRPD2 PRRC2B EWSR1 NUMA1 CCDC59 SAP30 RCC1 DNAJC10 SNU13 HSPA2 WBP11 DSG1 HDAC2 PGAM5 SRSF9 H2BC4 SHMT2 GART NONO RSU1 TUFM COPA TMPO RBM34 RNF2 DDX6 SERBP1 GIT1 ZC3HAV1 GNL3 PSMD5 DCAF7 NDUFAF4 MLF2 TIMM13 POLR3C PAF1 INA CPNE9 TCOF1 SNRPG NUP155 SRRM2 RPS10 IPO9 MED15 H1-10 HCFC1 AP1B1 GAP43 DCTN2 MCTS1 COPB1 DOCK7 ZRANB2 LRCH2 HIP1 RPN1 HARS2 CFAP20 CACYBP PSPC1 SND1 EMG1 RALY TRIP13 SF3A3 PPT1 CALM2 NDUFA8 SMARCD2 HSPBP1 GGH THOC6 RBM28 SPTAN1 RPS15 MRPS12 CSE1L SRP14 PSMD10 RPSA SMCHD1 ALDOA GATA3 PSIP1 RPL5 U2AF1 EIF3L RPS4Y2 NDUFS5 NOMO1 MRTO4 VPS51 CRYBG3 PSMD14 GTF3C4 POLR1A RPL19 TUBB3 DRG1 EIF4E ERGIC1 RSRC1 SRSF3 ABHD10 PWP1 NSRP1 YARS1 PDS5B MTA1 MYL6 ACOT7 PIN4 LSM8 ZCCHC17 RPS6 RPL35A SMARCA1 PSME1 ARF4 DDX39A CTPS1 POLR1G TFIP11 CSNK1D POLR2E PPA2 NARS1 RPL10A RPL36 PAXX C1orf35 PRMT5 PRPSAP1 ACIN1 MRPS27 MAP1B SLAIN2 STIP1 PRPF8 RPS25 CDYL MED20 RPS29 DAP3 RPL7L1 ARHGEF6 PFDN2 DCLK1 BAG2 DHX9 UBR2 POLR2C SLC25A3 RPS7 PCNA VPS26B CALU PLD3 DYNLL2 PYM1 MCMBP HNRNPA2B1 CTNNBL1 MTA3 EIF2B4 PDLIM7 CSTF2T TOMM70 FBXW5 MTPAP RPS27L RAD21 PSMB2 PLOD1 DBH GIT2 UTP18 NDUFA9 MTHFD2 IARS1 FOCAD CSDE1 RBM15 METAP1 FMC1 SNRNP40 RPS3A DHX30 EZR TPX2 HNRNPD VPS35 GOT2 CCT3 DDX21 AP2M1 DNM1L TUBB6 KPNA2 BUD31 PGAM1 SAPCD2 PRPS1 SEC13 HSPD1 ARPC2 MCM2 ANAPC4 RBM17 RO60 NOLC1 ATIC BCAS2 HSPH1 RSL1D1 ACTR1A CIRBP KNOP1 PRPH NUP153 NCDN TLE5 PDLIM5 FLII CTU1 PPIL2 HNRNPDL CCT2 MAP2 RPL15 EXOSC4 LRPPRC FCF1 HNRNPA3 POLR1D RPL37A PNN PNPT1 RPP38 RACK1 KLC2 ASCC2 FAU STRBP EIF3D PRDX4 WTAP MTA2 TUBB1 RCN1 EXOC4 CHAF1B SNW1 VASP IPO5 CBX8 RPL27A MFAP1 RRP1B MCM4 SEPTIN3 MCM5 EIF2S3 PSMC6 PABPC4 NOP58 FECH CPNE8 GFM1 VPS16 SRSF5 POLR2H DNAJA3 MTHFD1L SMARCC2 RMDN1 PFKL VIM CCT8 SERPINH1 RCN2 BASP1 PSMA4 SRP72 HMGN5 PHC2 ANAPC1 RPS15A COPG1 CBX3 RCC2 DNAJC3 PRPF6 ETF1 HSD17B4 MYCBP STAG2 PAM16 DCTN1 SPTBN1 ZFP91 SEPTIN2 MRPS35 GPS1 RPS26 HNRNPA1 PDE4C PPP1CA SMARCD1 FKBP4 ACACA GSTP1 SNRNP70 HNRNPU PSMA3 ATXN2L DARS2 ZNF687 SMARCA5 FNBP1L HNRNPUL2 RAN YWHAG RPL17 EIF3H CAD RBM39 LDHA PDHA1 ACADM PSMD4 MAD2L1 COG4 EEF1B2 SLIRP FXR1 QARS1 CALD1 SLC4A1AP ZNF146 NELFE PSMD12 MIOS XRCC5 PCBP2 SMC2 ETFA KLHL9 EXOSC7 HNRNPL UBR1 PNP TRIM21 DTWD1 SRSF7 TBL3 TCAF1 RBMX PSMD13 PHGDH PNO1 ZMYM2 SEPTIN9 PPP2CB NUP88 EIF4G1 GLYR1 RPS14 TXNL1 LDHB ARPC4 MRPL46 WDR82 SUGP1 PSMC4 HSPA4L PYCR1 VPS50 SF3B3 ATP6V1B2 PSMB6 HK2 CMBL GAPDH SRRT LARS1 PDK3 CSTF3 H1-5 DDX46 USP7 TRAP1 CCT6A DNAJB1 SF3B6 AAR2 REXO4 PCMTD2 VPS26A CDC23 POTEE RPL35 MRPL3 SNRPF MAOA NUP188 GSS EIF2S1 MAP4 RPL18 FARSB RPS2 EHMT1 TTC5 PSMB4 DIMT1 ALKBH2 RPS19 RPP30 COPG2 RBM14 HNRNPM PPIE RBFOX2 DNAJC8 DHX40 RFC2 PRDX6 PDIA6 PCBP1 RPL23A HNRNPA1L2 PARK7 PRPS2 PRKDC PLRG1 SEPTIN11 HSPA5 TSLIG3B GTF2I SRP54 PAICS TRA2B DECR1 EXOSC3 HNRNPK EML4 EXOSC2 AP3M1 HNRNPA0 SDHB PHB2 DEK EIF3M EIF2A NDUFA5 MORF4L2 RAB7A FARSA KPNA4 RPL27 ZNF672 VPS53 MYH9 MRPL19 MKI67 TOMM34 ACO2 TCF12 WIZ CLTCL1 KPNB1 CSNK1A1 TARDBP CHAMP1 ABCE1 RBBP4 MARS1 SPAST RPS16 EIF3G SKP1 XRCC4 PSME3 RPS23 RBM25 FRG1 POP1 CSTF2 MAPRE1 MRPL9 PFKM RAVER1 MDK RRS1 VCP TSLIG3A PLOD3 SNRPB2 PGK1 RPL22 PSMD3 REPIN1 SUB1 KHDRBS1 RPLP0 PTGES2 SMU1 MRPS17 HDAC1 PATZ1 CRIPT TCP1 RBMXL1 MTREX FUS ZNF664 RPL10 CCT4 THOC7 STAU1
